Paper: PMC8280346
Source: Rummagene, which extracts columns of genes from supplementary tables. Genes are given as human symbols even where the study used another organism, and not in the table's order.

Column: Table_1.docx-0-Gene
Caption: the StepOnePlus Real-Time PCR System (Thermo Fisher Scientific). The primer sequences are provided in **Supplementary Table 1**  Click here for additional data file
Genes (23): ACACA ACLY ACOX1 BHLHE40 BHLHE41 BMAL1 CLOCK CRY1 CRY2 CYP7A1 CYP8B1 DBP ELOVL6 FAS FGF21 HLF NFIL3 NR0B2 NR1H4 PER1 PER2 SREBF2 TEF

Column: fnut-08-681436.nxml--Gene_names
Caption: in extra-SCN tissues, such as the liver and other organs. The heterodimers of CLOCK (**Table 1**)  List of gene names used in the present studyACACAACLYACOX1APO EBMAL1CLOCKCPT1αCRY1CRY2CYP7A1CYP8B1DBPDEC1DEC2E4BP4ELOVL6FASFGF21FXRHLFHMG-CoARHMG-CoASPER1PER2PPARαREV-ERBαREV-ERBβRORαSHPSREBP1SREBP2TEF
Genes (24): ACACA ACLY ACOX1 BHLHE40 BHLHE41 BMAL1 CLOCK CRY1 CRY2 CYP7A1 CYP8B1 DBP ELOVL6 FAS FGF21 HLF NFIL3 NR0B2 NR1H4 PER1 PER2 SREBF1 SREBF2 TEF
